Paper: PMC12177066 (part 7 of 7)
Gene lists read by software from the paper's tables and supplementary files (Rummagene). Names were converted to human gene symbols, whatever the organism studied; row order is not kept.

Column: 41698_2025_963_MOESM2_ESM.xlsx-Data_16_WTA_multivariate-Unnamed_8
Genes (2346): LMNA, ZC2HC1A, N4BP1, DEFB132, GUK1, P2RY8, MGAT1, IGSF1, HOXC6, NAB2, BCL10, FAM162B, EEPD1, CD3E, KCNIP2, WDR91, CAPZA1, TOPORS, UGT2B11, PDCD4, UROD, ACOT9, SH3KBP1, OBP2B, CPAP, CPEB2, HIVEP3, RANBP1, COMMD8, BUB3, FBXL6, DDI1, CLRN3, FTCD, GPR84, RNASE6, SLC5A12, SMIM33, ACTN4, CD7, MRTFA, MYL12B, SLC22A9, HNRNPUL2, ACTRT3, ERICH3, LAMP1, ITGB1, SAMD3, MTARC1, MAP9, METTL14, UPK3A, ANKH, ZNF573, NPY5R, MMP8, DMPK, WDR7, RECQL, ASAP1, CLCNKB, KDELR3, DARS1, IRAK1, SH3GL1, IGF2, SPDL1, TNNT1, MAPKBP1, TUBB6, DRC2, VILL, NPAS2, UGT3A2, SPINK14, REEP1, RBX1, NETO2, CCDC177, LSR, NUGGC, CUL4B, UACA, MCM8, CAP2, DOCK3, LBHD2, CDHR2, OCIAD2, PTPN1, RPL37, ICOS, SLC9A9, ZFP69B, GARS1, PGAM4, ZFYVE21, PHC1, OR5M1, KLF1, RAB26, ASCL4, CCDC137, AAK1, GSK3A, DDX20, TNFRSF12A, PDCD1LG2, TMEM101, ITGA3, TTC14, TPH1, SIAH1, OR51F1, RPL26L1, FAM228B, SIRT3, SLC25A23, MANEAL, MPRIP, MAP2K7, RBP7, CALHM3, ZNF232, TAF6, ZNF732, ZNF524, PPIL3, MAP2K1, DOCK9, ZNF665, IFI27L2, RDH13, CAMSAP1, PKM, TERF1, PDP1, ZYX, HIP1, IMPA1, RHOC, BRCA1, COMMD1, NSD2, ZNF93, CD38, PDAP1, MARVELD1, VPS54, FIGNL2, B3GAT2, LGALS2, CHRAC1, INPP5F, ACKR2, CA4, SLC10A3, CDH3, TEX14, MOB1A, MAPK10, EZR, VCPKMT, ATL3, CNNM4, USF2, DHRS3, ZNF396, ITM2C, SRP68, ALDOA, AMOT, CIAPIN1, ZNF483, TXN2, CSNK2B, OOSP4B, MEIS3, BNIP3, MAGEB18, RELL1, NCK2, COG3, OR1I1, ACTR3, HNRNPC, BORCS6, RSPH9, HTATIP2, GABRR1, TSKU, MS4A15, SMC5, CCDC66, KLHL26, DNTT, PCSK9, NR2E1, ZC3H14, NCF1, CYB5R4, PFKP, VASN, ZKSCAN7, ANKLE1, SFXN2, WDPCP, RNF4, ZNF852, MAP4K1, ZNF844, LY9, KCNIP4, RAB11B, SOHLH1, PHLDA3, NDUFS8, AHNAK2, PPIB, OR2A2, CD1D, CLDN6, GALNT18, GPR82, ELAC2, DCBLD1, HNRNPK, WDR83OS, TRPM8, GK5, LDHAL6B, ARL4C, BRD9, ADPRM, GLRX3, CHGA, YBX3, SLC7A5, EGFLAM, SIMC1, APCDD1, POU2F3, ZNF175, GAL, NCDN, NSG1, SHC2, RCN3, GPATCH8, TMEM11, SERHL2, CCNJ, UGGT2, FAM110D, CYC1, TMUB2, RPS10, GNG3, PSMF1, ADAMTS4, RGL1, THAP8, TRIM52, ATXN3, SUSD3, LIN28B, COPS6, LITAF, SLF2, DLL4, PAOX, OR51G1, LCN6, SUCNR1, VPS51, SLC30A7, WBP4, RXFP4, TEFM, FAM3A, OR52E2, HAS2, LRRC40, MTFR2, UPF3A, SNAPC4, KRT5, MRPS5, GFER, ZNF568, LRRC55, ICAM3, SYPL1, MAPK12, ZNF233, NEURL1, CYB5D1, RACK1, TOX4, CYP20A1, JHY, TMSB15A, HCLS1, DUSP11, ACTR10, DYNC1I2, ECI2, OR1C1, DOLPP1, GBX2, MED25, F5, TRIP6, TSPYL4, CSF2, NOBOX, COA8, ZFYVE26, IER3, KLF10, BLID, GCA, IRF6, MICAL2, LEAP2, CCDC28B, RPL36AL, OR6C76, LGALS3, HES5, COQ8A, SLC39A14, ZNF100, SATB1, NCR2, OR1S1, LIPF, RNF213, TMCO1, TRPT1, PPIE, CCNL2, PFN1, ABCA5, RDH8, LIX1, DHX30, HAT1, PDZD8, CAV2, ARHGEF18, ZNF648, CAPZB, CHRNE, PLVAP, PIP, HOMER2, LRFN2, RASAL3, PXDC1, GPC2, B4GAT1, PRDX5, TMEM272, MYORG, PDGFB, FAM86B1, IL17RB, ARPC1A, TGDS, ZMYM6, PFKL, PLXNB2, RFTN2, ABHD18, MARCOL, PSMC3, RTCB, NDUFV1, REST, FJX1, FAU, CSPP1, CDH19, ZFP36L2, MLLT6, HDHD3, KANSL2, PGM2, SOST, TRIM6, SSH3, RBM47, RSPRY1, PTPRK, OR14J1, ANKRD35, CEP170B, CLEC4D, CPED1, MRPL14, DST, ANKLE2, UBE2M, OR2A12, C20orf203, LIG1, MEPE, CAP1, SNAPC1, ATP6V1E1, IFITM3, OR5AR1, KLHL27, PTDSS1, FAH, LRRC70, KIF1B, DDIT4, SLC23A2, YWHAE, GPX7, PDPN, ACTR1A, MFSD6L, GTF2A1, CNN1, GPR85, SLC25A27, SNAPC2, COPS3, OR5K3, MAS1L, SNIP1, DAB2, GFOD1, CCNE1, DLEU7, ENKD1, POU3F2, VEGFD, CDC16, PACSIN1, WAC, FAM135B, SHISAL1, GNA14, ARHGAP1, NACC2, AP1S1, ASGR2, CD84, FAP, MAD2L1BP, PLEKHA5, OR10A2, SNRNP200, CENPA, CLCN5, BLMH, DDO, ATXN7L2, TEX2, ABCA13, MCTS1, ATAD1, GPR65, IRX2, SRPX, TCHHL1, TMEM208, ITGA2, PGLS, ZNHIT1, TLDC2, FAM13B, CXorf58, JAG2, ATP5IF1, HACE1, RPL28, CDH20, TRIM68, DMXL2, MALL, CTCF, KBTBD2, OR5M11, TNFAIP1, CHODL, TGFBR3, ASAP2, NRP1, ACVR2B, ZDHHC8, EBNA1BP2, PABPC4, FGF12, TRPM6, DIP2A, PTH2R, KCTD6, SH3BP5, CASP12, SERPINE2, KCNJ11, PPP2R2D, ARHGAP29, CEP76, UBR5, ARID3A, NR3C1, TSTD2, TRIO, HYAL3, AK6, TCAP, SND1, FOXN4, DRAP1, ZNF595, TNFAIP8, TXNDC16, HSDL2, IFI27L1, TOB1, LDHA, TIGAR, BRMS1, CPA6, MAP7D1, AMBRA1, DCTN1, HNRNPH3, LPAR3, ENPP5, DEFA6, OR5L1, DPEP1, MUC12, INSM1, PSMC6, ZNF785, TARS1, CTBP1, EMCN, STYXL1, TMEM14B, PHGR1, DNAL4, ZNF792, OR51T1, ATP12A, ENO1, OR6A2, ELL2, OLR1, FAM234B, RELA, GSDMC, PLET1, GRK5, NUMB, MMAB, C1orf53, PPP2CB, MPV17L, RGP1, H4C6, GNB2, BCORL1, SLC75A1, ALG12, UBE2V1, OR10G4, FAM20A, CTTN, IQSEC2, DIS3L, SMARCAD1, PPP1R13L, TAS2R7, FRMD6, SLC35F6, ETS2, EMD, DRC8, CCDC186, TIAM1, COPS5, CLPTM1L, AMHR2, CCDC77, TCP11L1, ATP13A4, GFUS, SH3BGRL3, NR5A1, FAM219A, SLAIN1, HYI, ATG14, ZRANB1, TMEM220, ELL3, RRS1, SRC, PRPF18, PERCC1, AKAP5, TRIM48, WASF2, SUV39H1, SLC22A7, PRKAB2, CAMK2N1, SCAF1, PGLYRP1, SNURF, CDC34, CDC7, SLC16A12, CORO1A, SMIM17, RBMY1J, ADAM19, GPR35, PDGFRA, TSC22D3, MEF2A, CDK6, TPK1, RPL13, PYGL, BRF2, ADRB3, AUP1, GSDMD, ALDH5A1, CEP192, JRK, RAP2B, SEC11A, C8orf58, EVX2, ZNF738, ARMS2, SYT14, CBFA2T3, RMDN1, LRRC39, FMO1, VCL, CRIP2, PNMA6E, NFATC4, ERN1, MGAT5, CST9L, MBNL2, MS4A18, NCOR2, WDR33, ANKRD13D, SPECC1, RAI14, RHOD, TGFA, NELFE, VEGFC, WDR62, SVIL, FOXF2, NWD2, IL6ST, GGT1, DLEC1, KRT83, INSL5, LRRC8C, SOX6, GSTO2, KLRC3, ITPRID2, PRR27, YARS1, COL5A1, PLS3, POLR2A, ATP1B1, TMEM178A, WWC2, RAD1, UPK1B, PTGR2, CTSB, CARMIL1, RPS17, PCSK4, SLC12A4, NUDT17, ANO1, TM4SF1, SAXO6, SUMO3, YBX1, LRATD2, CR1, ODF1, HAUS6, KIAA2013, MRAP2, E2F2, PEDS1, SEMA3C, CREB3, CIB1, JUN, M1AP, P4HA2, PACS1, DNASE1L1, CRYBB3, RALGPS1, RASGRP2, ADCK5, AFAP1, ZNF136, ACACB, DUSP10, FAM149A, BCKDHB, RAP1A, RHO, MRPL11, ATP10D, CDC37L1, CAPNS1, STX5, FOXC2, SLC8A2, WAS, SPINDOC, UNC5CL, ZDHHC7, OR51B2, COL27A1, EIF4A1, MLNR, IGDCC4, AGO2, ALDH1A2, CLDN20, PRDM6, TTC16, SWAP70, SARS1, IQGAP1, LOXL3, KLC1, ANXA5, HSPA2, CT47B1, FBLN7, THSD7A, CALCB, RPL18, LUZP1, IRF3, GJC2, ZNF626, UBTD2, TRIM32, GPR171, CD99, GNA13, CANT1, TMEM63B, RBMS3, GPR75, NCOA2, SHISA5, CLSTN2, OR9K2, ERH, NMS, PDE4C, SEC24C, NPL, PUM3, RPS29, IGFBP2, ADD1, CYP4V2, ZNF460, TIPARP, PRR22, POMGNT2, TEX47, FXYD5, RTF2, STXBP5L, PRAMEF18, UBQLNL, MEIOB, MVK, SELENOW, KIAA1191, HIC1, ESYT1, HLF, BLZF1, TP53TG3F, AP1M2, FSTL3, ARMC1, SUN2, POTEA, COX20, EXOC2, TESK1, IK, FAM133A, MEAF6, EHD2, CCDC68, PGK1, CPLX3, ALG14, RSPO2, ATG13, HGF, PMM1, HMGCL, MTM1, HYLS1, KCNH3, H2AC1, CDH13, PLEKHF2, PDZD11, SNX15, PINK1, ANKRD37, TPPP, LONP2, DNAJB7, GABRA3, FGF11, VANGL1, CCND3, COX15, WDR45, EGR2, TNIP2, IMMP1L, CHADL, MSI1, PLCXD3, TAGLN2, HSP90AB1, CAAP1, FEM1B, RAB11FIP1, CRELD2, LIPN, RIC1, QPRT, ACOT13, CDK19, ZDHHC6, MYO1C, RPL9, KLF7, GRB2, RPL10L, PTPN14, DXO, OR13C4, PJA2, PRR15, CTSH, ELP6, LENEP, FRYL, ARF6, ZNF597, LIPH, SFXN4, UBE2E3, TLE6, FERD3L, CYP2C8, POU1F1, SNRPD3, ITLN1, LACRT, SAP18, SFN, UBAP1, LSMEM1, MVP, SLC30A3, FEV, MMEL1, SYNPO, NOSTRIN, CRIP1, NTS, PPP4R4, ATP13A1, MORF4L2, INF2, POLN, HDLBP, EFR3B, EIF4H, NFIB, OR5A1, RAB40A, PPP1R2, SKAP1, SLC6A6, FOXD4L1, ZNF451, RAN, CHST11, RPP25, GUCY1A2, TGFB1I1, MAP3K2, SPATS2, ROR2, TCIRG1, PCBP1, RBM14, ZNF8, ECHDC2, CFHR4, CEP290, MYL3, TRABD, GRK4, HMGCLL1, TAX1BP3, SPHK2, SLC9A1, PODXL2, POLR3C, INPP5D, CETN1, SMAD7, ZNF311, NLN, CDRT15, SERPINB6, TMED2, VPS26A, RBBP5, SLC4A11, TARM1, STK25, GTSF1L, HOXD3, ARHGAP12, SLC1A3, SPACA9, SOX8, DNAI3, HMSD, FBLN2, ZSCAN18, ARF1, PLCB2, OR4C12, TFDP1, ZBTB38, AP3S1, ACTR8, TRIML1, CDC42, DNAJC4, NR2F1, ZSWIM4, TEX51, PDLIM1, MAOB, PSMC2, PRSS37, HSFX3, NLRP4, SORBS3, WDR37, BTN2A2, PPP1R18, GABARAPL2, C9orf50, PDE9A, SPATA45, OPRD1, SNX30, ZBTB34, EPDR1, MS4A3, OR10A5, ELAVL1, MRPS7, RHOA, LRP6, KRCC1, BARD1, PDGFC, STAP1, PACSIN2, HSD11B1L, GPAA1, NEDD8, RUNDC3B, PTGIR, MRPS28, PYGB, SEMA4D, YBX2, TADA1, YWHAQ, DNAJA2, COMP, SACK1A, ZHX3, CFAP58, CAPN2, PTPA, ORC4, SETBP1, LGALS14, PPDPF, BPHL, ATP5ME, VAMP1, CTBS, CRYZ, NMNAT2, UHRF2, DDX18, FXYD3, TERB2, TAF12, OR4B1, CYTIP, RNASEK, MYOF, KLRD1, CHRM3, P4HA1, MEMO1, CCT4, PACS2, TMEM242, C1orf35, FLT3LG, CFAP91, AMELX, TBC1D2B, C9orf40, STARD3NL, ZNF878, PAGE5, TMEM170B, PARP15, SLC15A2, COL25A1, RPS8, FMO4, CA11, TNFSF18, RECK, NPFFR1, PTCRA, CHMP1A, WDR24, ADGRG3, ALG8, ARFGEF1, ALS2, SSR3, MT1HL1, CAPN3, LAT, PHLPP1, RHOB, FAM149B1, OR10P1, TTC9C, TMEM179B, RGS19, DCAF5, ATRN, SLC19A3, CCN4, TNFRSF6B, DAD1, USB1, MAGT1, C3orf70, GK2, MELK, USP37, DDX43, DNAH2, DMAC1, NCOA3, PRKRIP1, AGBL2, MEOX2, ABTB1, ZNF354C, SYNGAP1, TRAPPC5, TAF1, MGMT, MED23, NUDT12, ZBTB40, ZNF442, FBP2, CFL1, NSMCE3, CD24, C18orf54, HEXIM2, H2AP, KRT20, VPS35, NRAS, DUSP6, DNAL1, TNFRSF9, SIGMAR1, CLIC1, TPD52L1, RIPK2, AK3, NACAD, DDX60L, UBAP2, AGBL1, ICE2, TRNP1, PIDD1, RAP1GAP2, YIPF5, PSENEN, TADA2B, SNAP91, MCIDAS, ETS1, RTN4, APBA2, CIDEC, BNIP3L, C2orf68, VSTM2B, STYK1, LAMA1, ASRGL1, STOML2, INTS11, EFNB1, HCAR1, PPARA, ACTL6B, KDM4C, TBX6, ACAA2, NTAN1, TMEM33, EPHA10, NGRN, RPS2, CRYGC, RPL38, STRA6, PABPN1L, CAV1, PIM1, ZNF35, CSNK2A2, HS1BP3, RDH11, SCP2, SYT11, ANKRD10, C11orf24, MTSS1, GGT6, FHOD1, COL16A1, AP2A1, ST6GALNAC2, PLCD4, IFIT1, PAK5, ARHGAP18, CSAG3, TFAP2A, ZNF700, BAIAP2L1, CADM1, KDM2A, ENC1, CLCN2, NT5E, RPS7, FFAR1, MARCKSL1, OR10Q1, OR10G9, ACTC1, FSD2, RASL12, STIMATE, KLC2, CNNM1, NOS3, SLC25A39, APP, IQCM, MTA3, SLC25A44, SLC5A3, ZBTB37, CALM2, ZNF486, NACA2, SMIM40, RPS19, PFKFB3, PIK3CD, GLCCI1, ODAM, FHIP2B, MON1A, PDZD2, SLC3A2, KLK15, OR4K5, SEMA3A, SLAIN2, RHEBL1, FKBP1A, YY1, MYL6, DTL, ASPDH, CHKB, NAA10, CHMP5, BIN1, PDLIM7, LDOC1, CYB5D2, RBPMS, MCF2L2, GSN, SMYD2, TRPM2, TLX3, SPRYD7, KIFC2, IGBP1, OR5C1, KCNH4, SHISA6, INSM2, PARPBP, ADGRE1, CDC14B, SNX33, NUP58, ZNF740, ZFP14, ANKRD27, PKN3, GGN, DBH, TMED7, DFFA, ANXA2, OAZ1, TSNAXIP1, EPB41L3, CACNA1A, LENG8, CLEC4E, ARFGAP1, MICAL3, PML, SLBP, ADSL, POLE4, CDH11, IL18RAP, NDUFB8, KLHL22, BEX3, SNW1, TBC1D30, MRPL13, CD2AP, KIAA0408, PLOD1, RAC2, LCMT2, FOXD4L5, REC114, ARHGEF39, YWHAZ, ITGAM, ZNF530, FBF1, UBTD1, HCRTR2, ZNF771, SPTSSB, MED15, RPL36A, TRIM17, ZCCHC13, ARHGAP4, PLSCR4, FRMPD4, DPP3, MARCHF10, EPOR, CCDC126, SLC35G1, GPI, WRAP53, TMEM14C, FCHSD1, ZBTB4, TIRAP, ETV4, C1orf87, C1QL1, CD59, EPHB4, HYAL1, IKZF1, MICU3, SCARF1, BICC1, POLR3E, MSN, BPGM, MRGPRG, NIPSNAP1, HPS1, KMT2D, TSPO, TSSK3, ELF4, FIS1, GRID2, CAVIN3, PPARD, RTL8A, CIB2, PDGFRB, PAPOLA, TTC27, RAD54L2, MFSD2A, PER3, TCF7L2, COPS8, GNAI1, PINLYP, SLC5A2, GDAP1, TES, GRM2, SAV1, UBN2, STK36, PDE3B, INSL6, OPCML, DDX55, NBPF3, CTNNB1, SACK1H, MKNK2, CHAC1, WFDC9, GIT1, CRYGA, YAP1, PRPF39, GPR146, UBA2, LDB1, FIBP, FITM1, SUFU, PROX2, RICTOR, IFIT2, SNX18, TRERF1, IFI6, BORCS7, GAK, PTPRO, PRKAB1, SHB, GJB2, TMEM65, DCTN3, ICMT, SPINK1, MED12L, VTCN1, YWHAH, OPTN, SELP, HHLA1, HAPLN3, RTKN, CATSPER2, SASS6, CCND1, PGM1, UBB, LAMB1, LGI4, JOSD2, AZIN2, CLEC1A, AMT, CSRNP2, OR10AC1, FNDC1, TRAP1, SFRP4, ZC3H13, RHOBTB2, OR13H1, UFM1, SLC5A8, SNX21, FMOD, MAN1C1, KAZALD1, SEC61A1, MYO18A, SKP1, SETD3, ITCH, IDH2, PARP12, TTC34, PPP6R1, CCSER2, PEX13, RIPOR3, MAP2K6, OR8K1, VDAC2, WDR44, SLC2A11, VASH2, IVNS1ABP, AQP6, OR5M8, DNAH6, PRORP, STIP1, OSMR, PYROXD1, CELSR2, NME7, RPL22, FDCSP, NLRC3, ID3, NDRG1, MAZ, GDF11, ZNF737, GALE, LIPA, AHSP, ARRDC2, SMIM24, IL38, RNF225, METTL25, XYLT2, NRIP3, SLC24A1, RPS21, NFATC1, SLC25A45, MARCHF5, SPIB, SRL, CALM3, KLK14, SCYL1, HAUS8, NFAT5, CCDC166, F3, OR9G4, CFAP99, ANK2, CACUL1, MXI1, CSPG4, C1orf146, AP2B1, ADAMTS1, EIF1AD, ABCD2, TSSK1B, TFAP2D, NUTF2, TMEM210, RSU1, COX19, MAP2, ATF7IP2, GALNT3, BCL9L, HROB, VSIR, RBBP6, PRKCQ, PRKACA, PCID2, TMEM102, EIF2AK2, PYDC5, CAPS, IL1RAP, VAPA, CTXND2, USP25, NOP14, ACRBP, OR2V2, CHMP3, MFSD8, GNB4, MRPL43, OR51G2, GADD45A, DHDH, PKP2, ODR4, CCS, ARL2, PLD6, ABAT, DLST, JAKMIP2, PIGM, TGS1, POFUT4, CAVIN1, FCHO1, ZNF253, GNG12, LEPROT, XKR5, SIRPA, NEDD4, GNG5, RGS11, IRF9, EXOC6, TCEAL9, JKAMP, TMED10, SRRM1, SCAMP1, SERINC3, MYL12A, C2orf76, FCN1, SF3B6, OR8H3, KNG1, TMED9, CCN2, DGCR2, ZNF254, MTA1, CAST, MOXD1, GPR68, PITPNB, PAM16, STRADB, PIP4P2, EXD2, DGKZ, TPI1, FFAR4, CEBPB, RHBDL1, LRRC59, LHPP, PCMT1, DENND3, SPCS3, IRF7, PPP6R3, MYO1B, CXCL1, LTC4S, AGPAT3, PGRMC2, ZNF556, KIAA0040, PIGG, RNF19A, COL22A1, CD22, PGBD5, SPTLC1, MRPS30, ZNF488, TRIM37, PLSCR3, PLGRKT, PFN4, MTG1, PPP1CA, ACSL4, COL6A2, ESRP1, SH3TC1, ZNF283, C10orf105, DDX24, BBS12, CDPF1, LMOD2, KARS1, RBP1, PRSS16, FAM78A, TNFSF10, PSPN, HCFC2, CEP170, KCNE2, CCR4, SMAP1, PSMD14, SLC41A3, TMX3, PLCB3, TMEM175, DOCK5, TUBB, ETV2, SCUBE3, ATAD2B, IFNE, CDK14, DCTD, SYT9, ANKRD36B, CYP2J2, NOD1, OR6C1, CD5, LSM8, KRT17, CNOT3, IL24, CNTNAP4, TNNI3, ISX, ATP6V1D, SNX6, FABP2, ENAH, RAPSN, TBC1D16, DHX15, CCR10, KLHL28, DNAH1, SLC36A4, AFAP1L2, SYNGR4, C12orf56, DDX19A, MRGPRX2, UBE2B, ITGB6, KTI12, MAP1S, SGCE, SLC46A1, MAP3K11, DRG2, JAK3, CLCA2, SEM1, ZMIZ1, CLMP, SLC2A2, HPF1, IFITM1, ZNF821, BTBD6, ZDHHC9, SYN2, WTIP, VIM, OR8J3, ME3, TMEM198, TEX38, SERPINF1, EIF2S3B, FAM110C, SPCS2, SERTAD2, ESPNL, TIGD1, C1QTNF6, BIN2, YIF1A, KBTBD8, GUCY1B1, CA8, SPIRE2, VEGFA, PGLYRP2, SLC39A9, ARL6IP5, STK24, ZNF730, TSC22D1, CSN2, KIAA0319L, VGF, EIF3I, MYH9, TRIM71, ZSCAN30, CYB5R3, ACADSB, ZBTB3, BCL9, TNFRSF1A, BOK, ACSM3, GPR63, C14orf93, CCDC152, SHANK2, SAMD13, RTRAF, BNC1, SEMG2, PTPRF, IMPACT, STK17B, ABO, PAFAH1B2, RPL39, ARIH1, DEFB128, RPL27, BMP1, ZFAND3, MSL3, MED12, OSGIN2, CHRM2, PUDP, WDR1, MS4A8, CYB5R1, MNAT1, NCKAP1, SCNN1B, DENND4C, SEPTIN7, ELAVL3, SLC38A9, TLE5, SVOP, GPR87, SORBS2, CLASP1, MZB1, ADK, PROKR2, RPS9, POLD4, MAP2K3, SOWAHC, PGPEP1, CACTIN, TIMD4, CRIM1, KIF1A, RD3L, LIM2, FLNA, AK2, RCBTB1, B4GALT1, ABHD17B, ZNF576, REL, ACTR2, KYAT1, CST9, MMP2, WWP1, CAMK2D, STMN3, MGLL, STK35, CPN2, MROH2A, UBE2A, ITGB4, LENG1, GPS2, YME1L1, SEC14L2, NPM1, LRP11, VAC14, UGP2, PGAP4, ZNF724, TXNDC17, UBXN2A, KIF9, XRRA1, MYO10, MRPL49, TGFB1, TTLL3, TNFRSF10B, IRAG1, SYNE4, SGSM3, ZNF579, CCDC34, ENPP2, PSPH, PTTG2, DYNLT2B, MESP1, INMT, RGL3, TGFBI, PPME1, GALNT15, PLAAT2, KLF6, VCP, KIRREL2, ZNF493, CELF2, CDC20, PECR, CTXND1, CFAP299, PRODH2, AK7, MT1A, GATA5, GGH, EMP3, ZNF646, LRRC25, JAK1, TRIB1, IL20, PDLIM3, OR52H1, RAB1B, MXRA5, KCNA10, KMT5B, HSPB1, TTC9B, PLAC8, BBS9, LPO, ODAD2, RRAGA, ECHS1, LMOD3, SLC37A3, GALNT5, SLC16A10, WSB1, VAMP7, CCT5, AGRN, SSBP2, PNN, DENND2A, CTXN1, KLHDC9, TMEM114, SPATC1L, RPS4X, TTPAL, SNRPB, NUFIP1, EXOSC7, PLXNA1, RGL4, CLIC4, ANKFN1, COG8, OGT, ASIC3, TRIM4, TMED5, TLR6, CELA3A, PSME3IP1, CALCRL, SACK1B, PAK1, CSNK1D, PLAU, DLGAP4, GNB1, FABP5, TOE1, SERPINB10, ABITRAM, PALM, OR7A17, CYP3A43, MT1X, DNAJB13, EIF3D, LAG3, TLR8, DPH6, PHC2, MAST3, SLX4, OTUD6B, IL4I1, SMIM19, OR8K3, IP6K1, ZNF248, PEX10, ERCC6L, CPA3, JMJD1C, NRDC, UGT2A1, MSANTD4, ELF5, ERRFI1, OR7A10, KCNN1, EFHD2, KANK1, GUCA2B, NME8, ANXA8, ANP32B, ADORA2B, CHMP2A, NUDT14, LACTB2, SPATA22, SESTD1, GRHPR, MCC, FKBP3, GALNT9, PLOD3, TWNK, GSTP1, ZBTB12, NET1, IDH3G, WDR74, PPP1R17, FAR2, PKD2L1, C6orf15, PPFIBP2, SOAT2, NXN, LHX6, MUS81, HPS6, ZC2HC1B, TARBP1, IRF2BP2, STXBP4, HINFP, TFCP2L1, HCRT, ZCCHC18, MT1E, RNF186, LAMTOR1, SNAI3, CILP2, TMEM200A, ZNHIT2, TOMM40L, PFDN6, ADGRG1, FLVCR1, IZUMO2, OR5H15, PLEKHD1, SIK1, PLK2, TMSB10, MOB3B, PDIA2, LHFPL6, ZNF708, PLEK, RYBP, TRABD2B, IGSF22, PTP4A1, ESPL1, AP3M1, PBOV1, MFAP4, PLCH2, POF1B, SRP14, PTCHD1, IL17RE, LPCAT2, FCSK, FKBPL, NELFB, EIF3A, LIMA1, GPR143, CMSS1, OR6N1, TTC28, EMID1, EED, ITGAE, RPL11, CNOT12, PPP1R9A, XPA, LOXL2, PTEN, PYDC2, SLC27A3, EVA1A, UQCR10, GFY, SLC4A8, PTK7, MT2A, SELENOV, BMPR2, ZNF736, GPR34, GDAP1L1, ARPC1B, TYW5, FLRT2, ZNF662, ARHGDIA, ZNF366, MORN3, NOTCH4, C19orf38, PLCG2, MAP3K20, IL6R, C20orf144, PABPC4L, VDAC1, CXorf66, CLEC1B, ENTPD5, ATP5MGL, ARHGEF26, MYEF2, RBCK1, BACE2, MT1M, EFNB2, DOC2B, RASSF5, RAD23B, NPHP1, CHN1, FAM222B, EML4, NHP2, CHCHD1, ACTG2, RPS3, NHLRC1, MCFD2, SLC27A6, TAGLN3, STARD7, IFI27, MYC, ZNF37A, MYOM3, BICD1, SLF1, LSM14A, UGGT1, BCAR1, ZNF655, ZC3H12D, C7orf57, OAS1, CYTH1, RAG1, ZNF16, MRPL52, ASMT, INHBA, TRMT9B, ATP2B4, PSORS1C1, TMEM141, STK4, VSIG1, TP53BP1, RPLP1, IKZF3, SLC9D1, JMJD6, IL4R, UCN, PIM2, ETV5, ITGA9, TNFSF8, FBLIM1, MDFI, CMTM6, STX2, CSKMT, WHRN, SCAMP4, BCL2, FXYD6, SLC2A9, OSCAR, ZNF154, SAP25, CTRL, HSD17B11, SELENOS, GHSR, SLC47A1, CGN, SLC25A33, SLC26A8, ALPL, ASB9, CDAN1, MSANTD3, CCDC194, PTGER2, PLEK2, ANKRD53, OVCH1, PATE3, FLNC, CD37, STARD3, IRAK1BP1, CEP131, LRRC18, POC1B, MTNR1B, PIK3AP1, EFCAB9, PRNP, VAT1L, SASH3, TMEM258, VPS9D1, PTPN12, POLR1D, C1QTNF8, ARHGAP21, RPN1, RRAGC, PRAC2, PPFIBP1, KTN1, ZNF44, TXK, TMEM204, CFDP1, S100A2, SDR42E2, TMEM219, TMEM134, GJB5, OGN, PLEC, SYVN1, MTFR1, PPP1R14C, NCR3LG1, SZRD1, PRSS53, ZDHHC16, RARA, COL4A4, EGLN3, WNT7A, ALX3, FOXP2, COL24A1, SIGLEC12, MEGF11, NRBP2, KIRREL3, NDFIP2, HDGFL1, POU6F2, MOB3A, STRC, SYDE1, MX1, COX7A2L, DYNC1H1, AKAP9, TPD52L2, ZNF268, ACTL9, SEMA4B, UGT8, RNF121, FSCN1, CEP162, KLC3, ZNF688, TENM3, IFITM5, TRPV4, GPLD1, RASA1, AGTRAP, YPEL4, C3orf62, F13A1, PIGT, MZT2B, ANAPC11, SH3GLB1, COTL1, RPL26, MAX, ZNF329, TK2, PROM2, WRNIP1, FTO, ATP5MF, SYNGR3, CDH7, CD3D, DDX60, PHIP, TANK, CEP63, BCAR3, OIP5, POLR2F, SLC16A4, TSEN34, RASAL2, KCNK1, EXOSC10, TENM2, GPR157, TIAL1, ZNF491, LRRC8B, MPV17L2, CDH2, CATSPER4, ETV7, ORAI1, RAB6B, DAPK3, PKD1L3, MECOM, FOS, TSEN2, FLT3, SRSF5, MARK3, ZNF850, CRBN, SEMA6C, RPS5, ZNF541, TNN, TGFBR2, APLP2, MYDGF, FGFR1OP2, ZNF546, OR13C9, CLTA, ITPA, CPNE7, DNAAF6, TPM3, VTI1B, SERINC2, SLC16A2, HSP90B1, CNN2

Column: 41698_2025_963_MOESM2_ESM.xlsx-Data_19_IPAonly_Features-Unnamed_3
Genes (21): GCG, PARP1, CCNE2, CD79A, CDKN1B, IRF5, MAPK1, IL2RA, CD3E, ZAP70, ITGAL, WNT3A, IKZF1, GSK3B, ETS1, DUSP6, IFNG, H3C3, PTPRC, MAPK14, GZMA

Column: 41698_2025_963_MOESM2_ESM.xlsx-Data_19_IPAonly_Features-Unnamed_4
Genes (22): PDGFB, CD36, GATA3, CDKN1C, HRAS, ATR, KIR2DL3, FANCI, INS, COL1A1, FGF2, PLCG2, RPS6KA1, SHH, SFRP4, ATF2, KIR3DL1, ADORA2A, TNFRSF10B, EZH2, MYD88, PCNA

Column: 41698_2025_963_MOESM2_ESM.xlsx-Data_19_IPAonly_Features-Unnamed_5
Genes (28): CXCR3, IFNG, SFRP1, SYK, CD44, IL2RG, ITGAL, TOP2A, MAPK14, RB1, CD3E, IL3RA, S100A4, CDKN1B, KIT, GZMA, PTPRC, EZH2, ITGAE, GNLY, PARP1, TP73, MAPK1, PRAME, KLRC1, LCK, GGT1, BCL6

Column: 41698_2025_963_MOESM2_ESM.xlsx-Data_19_IPAonly_Features-Unnamed_6
Genes (48): FLT1, SHH, RHOA, FANCI, PPP2CA, FOXP3, CDH2, ROCK2, HSP90AA1, FUT4, CREB1, MYD88, BRAF, F3, GSK3B, ENO2, SDHA, TOP2A, INSR, RELA, ATF2, SIRT3, CTSK, PTPRC, CTNNB1, RPS6KA1, TBK1, YAP1, PIK3CA, PLCG2, STAT6, ADORA2A, BIRC5, HRAS, CRP, CD34, BAD, IRF3, KDR, EZH2, HPGD, CTLA4, IL33, CA9, MMP3, CD36, BID, ACTA2

Column: 41698_2025_963_MOESM2_ESM.xlsx-Data_19_IPAonly_Features-Unnamed_7
Genes (10): VSIR, CDKN1B, EZH2, SYK, LCK, PARP1, MYC, GZMA, PDGFRA, OCLN

Column: 41698_2025_963_MOESM2_ESM.xlsx-Data_19_IPAonly_Features-Unnamed_8
Genes (33): CDK2, TP63, ATF2, ALOX5, PDGFB, FANCI, CD36, SHH, ADORA2A, HRAS, FLT1, FGF2, IFIT1, RPS6KA1, KIR3DL1, PCNA, CDH2, ISG15, MAP1LC3B, YAP1, KIR2DL3, COL1A1, BIRC3, GATA3, ATR, NTRK1, TNFRSF10B, AKT3, AKR1B10, AKT1, MYD88, CTLA4, EZH2

Column: 41698_2025_963_MOESM2_ESM.xlsx-Data_19_IPAonly_Features-Unnamed_9
Genes (30): ALK, ITGAE, KLRC1, MYB, PTPRC, STAT3, GGT1, GNLY, EZH2, MAPK9, MAPK14, CD70, BCL6, ICAM1, MDM2, PRAME, SYK, CD28, IL2RG, SFRP1, WEE1, CXCR5, CHEK1, BRCA1, PARP1, TOP2A, IKZF1, CD44, ERBB2, RB1

Column: 41698_2025_963_MOESM2_ESM.xlsx-Data_19_IPAonly_Features-Unnamed_10
Genes (33): EZH2, RHOA, CD36, RELA, INSR, CTLA4, MYD88, FOXP3, ADORA2A, CDH2, PDGFB, COL1A1, MAP2K1, ENO2, CAV1, SHH, CREB1, CDK6, YAP1, PLCG2, BAD, CA9, HPGD, IRF3, SDHA, ACTA2, GSK3B, FLT1, KIR3DL1, PTPRC, KDR, IKBKG, HRAS
